Paper: PMC9881670
Gene lists read by software from the paper's tables and supplementary files (Rummagene). Names were converted to human gene symbols, whatever the organism studied; row order is not kept.

Column: NIHMS1855658-supplement-supplementary_material.xlsx-Sheet1-Probe
Caption: for eight sites. All sites were located in either the ventral or lateral tongue (**Supplementary Table 1**)
Genes (114): CEACAM7, AURKA, ENDOD1, CDKN1C, CPT1B, TNXB, ZIC2, ITGA3, PPAT, IL1RN, ECI2, FLRT3, CEACAM5, CRYAB, PITX2, CDC25B, KRT19, HSPB6, PTN, MMP9, EMP1, ECT2, FEN1, PYGL, LATS2, E2F1, ZEB1, FGFR1, CACNG6, FZD6, IFNGR1, ITGB4, CACNG1, ALDH1A1, ANGPTL1, NUSAP1, CDKN2A, SFRP2, MLYCD, EFNB1, CHEK2, COQ8A, AMOT, SLC2A1, FN1, S100A8, BCL2L11, RACGAP1, TYMP, BMP4, FZD8, HSPB3, LAMA3, PRDX6, FANCB, CACNA2D1, CRTAC1, TMEM132A, CKS1B, TPX2, TIMP2, KPNA2, CAPN6, PLPP3, AXIN2, REL, PRKAA2, SIRT2, CYP3A5, GSN, XRCC3, FGF10, MAOB, ITGA6, FBN1, LRP6, CAPN3, ATP5F1A, MYBL2, TNFRSF17, CAPN5, SOX9, SPINK5, CHPT1, CKMT2, VEGFB, ACACB, SORBS1, ABCA9, CHRNB1, SORT1, VEGFD, S100A7A, CD79A, STAT5A, HSPB2, INS, FGF18, EAF2, RPS6KA1, SYCP2, DMD, KRT13, SLIT2, CSTB, F3, PDGFRA, FZD7, DSC2, BOC, CASP14, CD34, BRCA2, MAPK3
